Gene lists read by software from the paper's tables and supplementary files (Rummagene). Names were converted to human gene symbols, whatever the organism studied; row order is not kept.

Genes (22): AKT1, APC, BMP2, CDC42, CDKN1A, CREB1, DVL3, E2F3, EBF1, EID1, HDAC6, HNF4A, HSD11B1, KLF5, LRP6, MAPK1, MAPK7, MEF2D, MEST, SIRT1, TCF7L2, TGFBR2
Column: fcell-11-1173904.nxml--Target
Caption: interacting with adipocyte differentiation-related transcription factor and key signaling molecules (Son et al., 2014). **Table 1**  The miRNAs associated with adipogenesisTCFP38MAPKBMPR2, BMP2Rb2/p130TGFBR2HDAC6PPARγAKTC/EBPαEBF1MEF2DBMP2ABCA1, ABCG1APCCDC42EID-1NOTCH1, IRS1ERK5Glucose homeotatsis ↓SIRT1CREBAntiadipogenicLRP6DVL3TCF7L2EGR2, ACSL4CDKN1API3KMESTE2F3ERK1/2MAPK1KLF5HSD11B1

Paper: PMC10543472
